Paper: PMC8782201
Source: Rummagene, which extracts columns of genes from supplementary tables. Genes are given as human symbols even where the study used another organism, and not in the table's order.

Column: Table_1.DOCX-0-Gene
Caption: changes following acute HA exposure in an adjusted model. The data are shown in **Supplementary Table 2**  Association of genetic variants and risk on cardiorespiratory fitness impairment in acute hypoxia exposure  Click here for additional data file
Genes (16): CDIP1, EDN1, PPARA, EPAS1, HIF1A, AGT, VEGFA, ACE, NFE2L2, HMOX2, ANGPTL4, EGLN3, NOS3, EGLN1, HIF1AN, SLC6A4

Column: Table_1.DOCX-1-Genes
Genes (15): VEGFA, NFE2L2, EDN1, EPAS1, PPARA, HIF1AN, NOS3, ANGPTL4, ACE, EGLN1, HMOX2, SLC6A4, AGT, HIF1A, EGLN3
